Paper: PMC5827955
Gene lists read by software from the paper's tables and supplementary files (Rummagene). Names were converted to human gene symbols, whatever the organism studied; row order is not kept.

Column: v1.xml-Table_11-Unnamed_0
Genes (23): ADH1B, AHSG, AKR1C2, ALDH3A1, APOB, APOD, AQP1, CADM1, CCL18, CHL1, CPS1, FGB, HBG2, HMGA2, IFI27, PBK, PLA2G4A, PON3, PSPH, SPINK1, SPRR1B, TFF1, WIF1

Column: v1.xml-Table_12-Unnamed_0
Genes (10): AKR1C2, CPS1, FGA, FMO5, IFI27, PBK, PLA2G4A, PSPH, SERPINA3, UBD

Column: v1.xml-Table_13-Unnamed_0
Genes (8): CPS1, FGA, IFI27, MAGEA2, PBK, PLA2G4A, PSPH, SERPINA3

Column: v1.xml-Table_2-Unnamed_0
Genes (19): AHSG, AKR1C2, ALDH3A1, APOD, AQP1, CCL18, CHL1, CPS1, FGB, HBG2, HMGA2, IFI27, PBK, PLA2G4A, PON3, PSPH, SPINK1, TFF1, WIF1
